Gene lists read by software from the paper's tables and supplementary files (Rummagene). Names were converted to human gene symbols, whatever the organism studied; row order is not kept.

Genes (7): GAPDH, HMGB1, CD274, IL2, CD86, CD80, BCL2
Column: fimmu-16-1672324.nxml-Table_1-Gene

Paper: PMC12827793
